Paper: PMC9064406
Gene lists read by software from the paper's tables and supplementary files (Rummagene). Names were converted to human gene symbols, whatever the organism studied; row order is not kept.

Column: RA-009-C9RA01523J.nxml--DE_miRNA_name
Caption: in these four pathways were identified as the target of DE miRNAs list in **Table 1**  List of DE miRNAs targeted proteins involved in cell proliferation and apoptosis related signal pathwaysmiR-216a-3pLATS2YAPFRMD6AJUBADLG3miR-122-5pFRAT2SENP2CHD8LRP5LRP6CXXC4CTNNBIP1RUVBL1SOX17MMP7miR-29b-3pDUSP4MAP4K4MAP4K1MAP3K12PPP5D1miR-216a-5pPIAS3CDKN1AMYCCCND2
Genes (19): AJUBA CCND2 CDKN1A CHD8 CTNNBIP1 CXXC4 DLG3 DUSP4 FRAT2 FRMD6 MAP3K12 MAP4K1 MAP4K4 MMP7 MYC PIAS3 RUVBL1 SENP2 SOX17
